Gene lists read by software from the paper's tables and supplementary files (Rummagene). Names were converted to human gene symbols, whatever the organism studied; row order is not kept.

Genes (5): ANKK1, COMT, DRD2, HTR2C, SLC6A4
Column: v1.xml-Table_2-Gene

Paper: PMC7484359
